Paper: PMC11908169 (part 4 of 11)
Source: Rummagene, which extracts columns of genes from supplementary tables. Genes are given as human symbols even where the study used another organism, and not in the table's order.

Column: media-5.xlsx-Flocculus-HvM_HumanUP
Genes (603): MCM4, RNF170, OPA3, EIF2B1, ABLIM1, CENPT, ACBD6, CHRD, PLD5, CBLB, C9orf72, FBXL4, PANK3, RAB15, TMEM232, TCAIM, CBLN1, TCF7, WIPF3, CDC42SE2, IRAK1BP1, CIITA, ATF3, TEK, MSS51, VTI1A, SLC9A8, LDLRAD3, MRPS30, TMEM45B, CDH10, KY, PDE8A, KCNH7, IFT27, SGTB, WFDC1, PTCHD1, FITM2, RAB3C, SRSF4, TSLIG1, ZDHHC21, NKD1, POU2F1, CLOCK, PGLYRP1, KLHDC10, MYEF2, UQCC1, GABRA2, CNOT2, FAM131A, ZC3H8, EPB41L5, GDAP1, GMNN, SMARCD2, PHF6, MASTL, CAMK1D, DIRAS2, CCDC159, TPMT, METTL14, CRACR2B, AVIL, ANKDD1A, EIF3E, STK32A, CALM1, RCAN3, SMAD4, BBOX1, RAB33B, SLC22A31, PTBP3, SPG7, LIN7C, SH3BGRL2, SNTG1, IP6K3, WDR49, MNMIP1, SLC16A14, CNDP1, RPA2, CDYL2, ANKRD28, ZNF664, GRB2, EEIG2, MRPL46, C5orf24, ZMPSTE24, SLC41A3, YIPF4, ATP8B4, DDR2, ZFAND1, ST8SIA1, ZNF433, TCTN3, CDC42BPG, DCUN1D5, UBXN2A, NXPH3, ZNF248, IFT20, CMSS1, MAP2K6, CADM2, KCNAB1, DNMT3B, RAB2B, RIMKLA, SLC30A7, HACD4, MARK3, OSGEP, BICD1, ZBTB37, TMED8, RAB26, GLRA2, PRTG, SPATA6L, RAB30, DUSP22, DENND4A, CD46, GABRB2, KCMF1, NR2C2, N4BP2L2, KCNA2, KRABD2, RNF24, SEMA3A, SLC38A2, RORA, FGF14, TCEANC, GNAI1, NUP43, METTL5, SLC35E3, LIAS, DTWD2, MOV10L1, PRCD, PYGO1, CCDC89, FUT9, CTDSPL, FAM53B, CLK4, DPH6, NEBL, LIN52, TMEM120B, TMEM138, FEN1, THAP2, CEP78, HPSE, FBXL20, POLB, NMT2, RGS11, DCBLD2, ACVR2B, SGCE, OMD, SGCD, CDON, MMGT1, EFHC1, TFAP2E, GAK, SLA2, SYNE2, PPP2R5E, TRIM13, SLC46A3, TRIM67, MAGIX, PAIP2B, SREK1IP1, GOLT1B, AGPAT4, RPS6KA5, NTPCR, ITGB3BP, MAZ, NAALADL2, UBE2K, GCK, STUM, VWC2, DDX25, NTRK3, SLC35B4, CDC42, RALYL, UBE2A, TTC36, MSI2, FAXC, IGFBPL1, PDE10A, MTERF2, GNPDA2, ATG12, HSBP1, ATF2, LAMB1, ELP4, PDE1A, CLSTN2, GPRIN3, MOB3C, SLC35F5, TYW5, CYP17A1, ZNF708, RELL1, FOXK1, CDC42SE1, QTRT1, CYP4X1, CDS2, GABPB2, RNF150, LYSMD3, ELMOD2, IKBKB, CBFA2T3, FH, STX7, UBL3, SLC39A9, LONRF2, ITGAV, STK38, LRRC57, RNF144A, GLCE, TRIM66, RBPMS, RCOR3, UBTD2, SUSD6, TSPAN9, SYT1, KLF12, LSM11, RBM22, STK10, EIF3H, KLHL5, RBX1, SLC36A1, TBC1D16, KSR2, TTC39B, CCNC, FOXN2, CBX5, ECHDC2, CARD19, USH2A, GNL3, LRP2BP, SIDT1, LARS1, TNFRSF25, ZGRF1, LHFPL4, RASSF4, EIF3F, C4orf33, TMEM267, KIAA0513, GFPT2, AP5M1, SNX13, TMX3, PROCA1, SAMD12, IMMP2L, DGKG, ARL5B, SLC35G1, CIMAP1B, PAQR3, DAZAP2, ICA1L, CLNS1A, TMEM106B, SEC22C, SYCP2, METTL8, SKAP2, EPHA7, ZNF124, CRTAM, C2orf68, CD274, GAS7, OGFRL1, FGF12, AKAIN1, DNAL1, TOR1A, MTHFD2L, HMGCLL1, TAF11, MCFD2, DESI2, SRRM4, LSM6, OPCML, ENTPD7, NDUFB10, LNP1, CRIPT, B4GALNT1, TBCK, ATR, ST8SIA3, PLA2G15, PELI1, STAU2, POU2F2, COPS7B, ALS2CL, ZFAND5, ORC4, ZNF397, PSD3, ELK3, CLVS2, RAD52, LRRFIP2, AGO3, MAPK14, WDR27, TRIM9, ZNF573, GEMIN6, UQCC2, SGCZ, PSMD14, HEMK2, GPX4, MORN1, ACER3, MTBP, XKR8, TUBE1, NBN, TSEN15, SMAD2, TUBGCP2, C1QBP, GK5, MOK, NHSL2, PLAG1, POLR3G, DEGS2, KRR1, GDPD5, RIMS3, PIK3C3, PRKAA2, RAB27A, S100A6, GRAMD1B, GHRL, ZNF655, COL6A6, KCTD18, CNOT7, PSMG4, TTC32, CD47, TBL1XR1, GCA, ZFAND4, STS, LIN7A, PELI2, ITGA10, NME6, RGS17, CEP57L1, SLC30A4, ZNF441, BNIPL, ARMC1, PTAR1, LRRC46, TRMT11, ZFP92, ANKS3, TLE2, RAB3IP, NIPSNAP3B, TUBB6, TSPAN1, CACNB4, RAD1, ING1, RLIG1, CREB1, DNAL4, RACK1, GVQW3, SLC49A3, AP4S1, PAG1, RIT2, VSTM4, TGFBR1, CEP85L, CCDC30, SYNPR, THPO, INTS6L, NSL1, FAM227B, WNT2B, GPR180, MXD1, C9orf85, DSN1, USP46, DDAH1, PKIB, CIROZ, SUPT3H, HSD17B11, NME9, SLC26A2, SHISA6, CCDC134, PCMT1, LPP, PLEKHB2, MAX, PTPN4, GPATCH2L, SCRG1, ARV1, EIF4A2, GPALPP1, MAP3K2, CAND2, NFIA, MTX3, MAPK1, CFAP263, PIGL, SLC38A6, DTWD1, NPTX1, CAMK4, VAMP3, LDLRAD4, PLPP5, ZNF740, TMEM65, WSB1, MDM4, CNIH4, RRP15, SLC9B2, LAMTOR3, SHISAL1, ZNF81, AGO2, CHRNA10, OGN, ITGA2B, UBXN7, FAM3A, KPNA5, LSAMP, SHOC1, CENPQ, CENPP, DAO, IL34, YWHAB, EIF2A, AGBL3, CCDC82, ESR2, ZBTB41, DNAJC10, PLEKHG5, CD4, TPGS2, ERGIC1, ELP2, RPS11, PPM1L, ING5, SLX4IP, USP44, ZNF704, SLC38A1, BMPER, EPDR1, KNSTRN, GPX7, CA12, FHIP1A, CREB5, SEMA3C, COA1, C15orf61, PGPEP1, ZBTB8A, CEP57, GFOD1, COX11, SRPX, TMEM33, DCP2, MALT1, TMEM163, GLT8D1, CREBL2, PUS7L, CEP15, REEP5, UBE3A, PCGF5, PHF7, PTPN18, SCRN1, MBOAT2, ODR4, ANXA11, PXDNL, REL, ZNF382, ICMT, MGAT4A, UNC13A, DGKH, TMEM127, SNRNP48, BCLAF3, RAP1GAP2, EWSR1, GPR12, TRAF1, CLDN20, BPGM, CBX1, ZDHHC2, RUNX1T1, ZNF483, CYP2R1, CCNG2, NUDT21, THOC7, ME2, P2RX4, TRDMT1, GJC1, RNF115, ZNF782, THAP6, VSNL1, RIC3, HNRNPA2B1, CCDC152, SLC6A7, RAB3B, PRELID3B, SLC26A8, MAP3K20, ZNF385D, UBASH3B, MGST2, C1orf21, ESR1, MPHOSPH6, TAF9B, GLRX, TMEM51, RFX3, TMEM18, MAPKAPK5, IMMT, WDR82, TMEM229B, S100PBP

Column: media-5.xlsx-Flocculus-CvS_SiamangUP
Genes (25): FILIP1, RBM38, NTN4, USP8, DENND10, WDTC1, SNRPD1, ACBD4, RTN3, PSTPIP1, ACACB, NAPSA, COL17A1, ERI3, EMID1, MECP2, NOXA1, EYA1, EFEMP1, MPHOSPH8, KCTD10, IL1RAPL1, ARL3, FUBP3, MCF2L

Column: media-5.xlsx-Flocculus-CvS_ChimpUP
Genes (110): PRKAR2B, AUNIP, CLCN7, NABP2, RHPN2, MEGF6, DNAAF10, PHF13, ZNF165, AKAP17A, ABHD15, SLC22A23, SF3A2, ABTB3, CMKLR1, BMP6, TMEM151A, DHCR24, GPC4, GLIS3, NCDN, GPR137, COL9A2, C1QTNF1, FBLN2, NFE2L1, ZSCAN31, VIM, BGN, COPZ2, ADGRF4, AFAP1, TTLL11, IRF2BP2, PI16, CD93, EMC1, SLC23A3, NUMA1, TSR3, ZNF892, RAB11FIP5, SLC2A5, ARNT2, PITPNM2, CRABP1, ASCC2, SFRP2, YTHDF1, HS3ST3B1, DNAJC17, RNF157, ARF5, RPRD2, DAGLA, NHERF1, DAAM2, SYK, NOTCH3, SKOR2, SLC6A20, NECTIN2, TAFAZZIN, PATZ1, LMOD1, SUSD2, ZNF574, KCNJ14, GAS2L1, BCAM, PCDH17, PAQR4, SLC5A6, EEIG1, TMEM196, PIP4K2A, RGS3, ADGRG1, LRRC32, GIPC1, GEMIN8, PEX12, APBA1, ZNF235, RETREG1, EGR4, TMCC2, VPS37B, SPDEF, KIF1C, HNRNPM, DHRS3, MAOA, KLHL26, MRPS27, ADGRA2, HSPG2, SMOC1, HEYL, EIF5A2, KIAA1671, CD276, KCNK2, PCDH19, CABLES1, CAPN3, THY1, TOMM34, KIFC3, PRXL2A

Column: media-5.xlsx-Flocculus-CvM_MarmUP
Genes (35): COL17A1, ACBD4, GLB1L, NTSR2, TREM2, RSKR, PCDH7, ARL3, KCNC2, TMEM229A, IDUA, CACNA2D3, RRP7A, SASH3, KCTD10, ZNF516, NAPSA, RRH, SERBP1, FUBP3, MCF2L, RBM38, DENND10, IL10RA, STIL, FMN1, GALNT12, MPHOSPH8, IL1RAPL1, GPR37, RTN3, BLOC1S6, EFS, USP8, CASC3

Column: media-5.xlsx-Flocculus-CvM_ChimpUP
Genes (22): MCM4, TIRAP, VAMP3, CA9, ZWINT, PODXL, TMEM45B, FAM53B, KY, HAUS2, PITPNB, DNAAF10, PHF7, PGLYRP1, FBLN2, ANKDD1A, SRP9, ZNF165, SMC1B, CYP17A1, RNF144B, C1QB

Column: media-5.xlsx-Flocculus-HomininivSia_HomininiUP
Genes (587): CIMAP1B, SNX22, DNAJC17, KIRREL3, PAFAH1B1, ADA2, SFXN5, PZP, DZIP1, NAALADL2, WDR4, SLC36A1, CDC34, IFFO2, SRC, CD93, S100A6, ATP10B, PPME1, SLC22A31, EFHD2, AGPAT4, RFWD3, DHCR24, MEGF6, ST3GAL3, TBKBP1, AVEN, PROM1, GRB7, PIK3R1, SLC7A11, DYM, KLHL18, PPP1R12B, AIRIM, KCNJ14, KCNIP3, COPZ2, HGH1, SYK, KIF1C, ZSCAN31, NDFIP2, PRKAR2B, AP5B1, POLB, ZNF574, MDH1B, GJD2, DCLK1, MACROH2A2, DUSP1, AUNIP, CNIH3, UNC13C, PUS7L, SULF1, SLC2A5, NDUFAF5, PDIA5, ARHGAP22, NEMP2, LSM14B, SH3BP2, MYO1E, SUCLG1, CACNG8, STK17B, NEDD9, SYT13, USP22, COBL, PRCD, MAGT1, LRFN2, LAMC2, S1PR3, CD151, NECTIN2, CAMK1D, UGT8, SLC35E2B, CRAMP1, THRA, SLC6A20, HS3ST3B1, KHDRBS2, SLIRP, MYOM1, REEP6, NEK6, KCNJ16, CCDC110, ZNF165, SLC29A3, RALGPS1, DYNC1LI2, SUOX, DFFB, LGALSL, MAMSTR, COMT, SLC39A8, MLLT1, TACR2, OPCML, CTDSPL, COL9A2, SGSH, ARF5, NRIP3, PLAGL1, NCAM2, TMEM123, CELF2, KIAA1671, GJC1, ETV6, SLC66A1, PHOSPHO1, RGS9, LAMA4, IRF2BP2, CHST8, SLC2A1, CCN3, ADGRF4, GEMIN8, MCUR1, GPAT4, SEPTIN7, MAOA, ADAM33, ELOVL7, SPRY4, RAB11FIP5, TP53I11, NCAN, WIPF3, TCEANC2, RYR3, PCDH19, TNFRSF11A, RHPN2, CDS2, P2RY1, ADRA1B, MAFG, CD276, YEATS4, HSDL1, EFNB3, RCOR2, ACAD10, RXRA, NELL1, LEMD2, WTIP, EDNRB, CMKLR1, DEGS2, NT5M, PTPRT, B3GNT7, PEX12, DAAM2, SLC5A6, REEP3, IQSEC3, SCN1B, RAB3C, RTN4, TMED10, NOTCH3, FAM174B, C21orf91, ZNF124, ADCK1, FZD10, ADAMTS18, STEAP3, KIF1A, TMEM163, WDR62, ADGRG1, STAT5A, LDB2, ZNRF1, ACYP2, CES2, CCNY, LRATD2, STUM, CRY2, NR4A2, SLC30A10, ABCA5, GJB2, WNT5A, RPS5, KLHL26, EPS8L2, PKNOX1, RHOJ, ABTB3, SLC35E3, RETREG1, RAPGEFL1, DAGLA, SFRP2, COMMD2, BMP7, PTAR1, NUMA1, GNB5, NRSN2, DPF1, FAHD1, RAB22A, ARHGAP45, STRADA, TRABD2B, GPR153, PPIF, MAOB, DGKH, EMC1, THRB, DUSP19, KCNAB2, AXIN2, CA10, RPS28, SLC23A3, NFATC2IP, AURKAIP1, RASSF2, CEP68, SLC8B1, BCO2, CBX7, KCNIP2, RAB40B, SHE, NPAS3, ELMOD3, KCNK3, NOVA2, TMC6, GDF11, CABP4, SLC6A7, ARSG, ANGPTL7, TYRO3, RBPJ, RFX2, VWC2, HEYL, RND2, SYNPO2, SYAP1, NDUFAF8, ZNF254, ARL10, PAG1, SEMA5B, TRMT61A, TMEM151A, CA5B, NDUFB9, ISOC2, GFRA2, GGT5, NUP210L, ATP6V1B1, CLCN7, SLC38A3, ATG4B, MFN1, PHYKPL, SMYD2, TMED8, TM4SF18, FGD2, NAPB, SFRP1, WFIKKN2, ADRB1, ORC1, SPNS2, OIT3, BGN, CD300LF, CAVIN1, TRIB1, MRO, SLC26A2, USP45, HS6ST3, IL17RA, ANKS1B, SPATA7, SOCS2, EIF5A2, SAMD4A, VSIG10L, LPL, ADAT1, DIXDC1, TAFAZZIN, DHRS3, WFIKKN1, RANGAP1, GRIN3A, CNTNAP2, SLC25A30, TRABD, ADARB2, TSR3, KIAA0930, SLC45A4, MCF2, ABAT, NT5DC1, ADCYAP1, PCDHB5, ACVRL1, AZIN2, LAMB1, SGCZ, NPNT, FOS, ANKRD54, MAN2A1, FN3K, SUSD2, FBXO32, CSRNP3, EZH1, TTC9C, CCM2L, EVI5L, VPS37B, GAREM1, ABI2, ATXN7L3, PDGFB, PSMA4, TSNARE1, SAMD8, GPR137, FREM1, ANKRD34C, AHCY, ASB6, SLCO2B1, RNF115, TOMM34, FBLN2, ACVR1B, GIPC1, CDK18, SLC38A5, SF3A2, RGS8, HSDL2, CD99L2, CAPN3, KIF6, SBK1, GULP1, RPRD2, PHB2, GAS2L1, ZNF875, SLC18B1, WIPI1, DNAAF1, CARNS1, UQCC2, PRXL2A, SLC22A23, MFSD12, VAV3, PBX1, ABHD15, NPL, CBX6, NALF1, SRSF2, GABRB2, DNPH1, NABP2, KCNG4, CDV3, AFAP1, ZNF784, POU2F2, SCAMP5, PXDC1, PLAT, C1orf216, BCAS4, KCNJ9, PITPNM3, CTSF, PI16, CAMK2G, LYRM7, LMCD1, SMOC1, ZNF7, RAB8A, CLP1, PLEKHJ1, SIKE1, DPYSL5, PITPNM2, SEMA3C, ST3GAL1, VAPA, LPGAT1, FAM117B, REPS2, HAGHL, TSPAN11, FLCN, IRAK1BP1, MRPS27, SORCS2, CHST6, WNT4, PRLR, PANX1, MFSD2B, RNF130, HAUS7, CRB2, RARRES1, EPHA4, ANKRD13C, YBX3, CELF4, PRDX4, STARD4, DCAF10, C17orf113, BCHE, YTHDF1, SRRM3, HROB, PCSK1, HCN4, CARS1, FBXL20, TNFRSF10B, RUNX2, CANT1, GALNT14, ELOF1, TMEM151B, PAQR4, BCAM, ASCC2, LMOD1, COPS8, TTLL11, HOPX, FAM78A, NIPAL4, TBX6, SKOR2, RNF150, RELL2, FAM53C, AIG1, LZIC, AARS1, C1GALT1, FOXK1, WASF2, BMP6, NES, GPD1L, PAPOLG, GTF2F2, PLPP4, TNS3, SNTB1, GLDN, SLC23A2, RPL35A, PHF13, ARHGAP29, PARP3, STK11IP, DCUN1D4, CDIN1, NIBAN1, PIP4K2A, ARHGEF7, HOOK2, ETFBKMT, LUC7L, RRP8, CAPZA2, VMO1, NAA60, XKR4, RAB3B, SYNPO, KCNA6, MKRN2OS, HCN1, MMACHC, SPOCK2, CBLL1, AKAP17A, PTS, TMEM9B, TAX1BP3, TOMM40, DENND2D, PRPF38A, FMNL2, MEIS3, ARHGEF3, FHL2, BCL2L11, NHERF1, LRRC32, TMEM61, AP1AR, ARNT2, RAB6B, TNFAIP2, ANXA11, SGPP2, HNRNPM, DGCR2, RSPO3, GPC4, TOX, AASS, LSM11, DAPK2, ANKRD53, SLA, CRABP1, HSPA12A, TMEM231, CIAO1, NR4A1, RASIP1, C1QTNF1, BTD, SPDEF, CENPM, RPS3, TMEM201, FAM216A, C8orf34, SAP30L, EEIG1, PATZ1, NTN1, HERC5, GLIS3, CAV2, NEURL1B, RASSF4, GPR17, NDUFB4, NIBAN2, TFAM, EPHA7, EXOC7, ITGA8, BCAS1, ZNF235, ALDOA, SAR1B, DRC3, RMP64, SEMA3A

Column: media-5.xlsx-Flocculus-HomininivSia_SiaUP
Genes (63): SYTL2, TRAF5, FZD5, NUDT1, TMEM232, HDAC10, RARB, CASP8, NTN4, PSTPIP1, ZNF582, SV2C, SLC35F2, CYP4X1, ZNF550, NHS, ARHGAP42, ELAC1, FILIP1, WWC2, KIF7, ATP13A4, RNASEH2A, KLKB1, COL5A2, SHANK3, NUP37, RNF32, RDH5, GGACT, DENND10, CHST10, BRCA2, DNAH6, NEK10, IQCK, TRIP4, CEP20, CTHRC1, SLC13A5, IHO1, MTMR10, B3GAT2, FAR2, PPP1R11, DPP4, HAS3, NCAPG, THRSP, AP4E1, ANKEF1, CCDC171, APLF, FCHO2, VASH2, VXN, ZGRF1, DDO, FLACC1, KIF26B, LRRCC1, ADAMTSL4, EYA1

Column: media-5.xlsx-Flocculus-HomininivRhe_HomininiUP
Genes (259): ARHGAP22, STEAP3, AGPAT4, RMP64, SEPTIN9, C11orf71, SLA, EPHA2, EIF2AK2, NDUFAF5, GLDN, SEMA3C, FBLN2, ELOVL7, TAF13, IPMK, DRC1, LAMA4, GULP1, HSPA12A, ATP6V1C2, TMEM161B, VAPA, KHDRBS2, RFWD3, NELL1, DNAL1, C8orf34, SHE, PPP1R12B, PTK2B, SLIRP, LSM11, NR4A2, SAR1B, CA5B, CA10, NFIA, RAB3C, SPATC1, TMEM163, CX3CR1, GAREM1, ZWINT, AKAP19, REEP3, CCDC110, VWC2, SLC26A2, STK17B, REPS2, MOB3B, RAB22A, RASSF4, CDIN1, RSPO3, NCAN, MAFG, C21orf91, KIRREL3, EFNB3, DNPH1, ANKS1B, PAG1, NUTM1, DCAF10, SYNPO2, TMEM229B, BCAS4, FGF22, RRP8, SRSF2, CNIH3, CEP68, CEBPG, RAB3B, MCU, CD22, RIMKLA, MAOA, TNFRSF10B, LZIC, NIBAN1, SEMA3A, DIXDC1, HS6ST3, CDS2, ZNF146, SLC35E3, MAN2A1, LEPR, KCNJ16, POLB, GJD2, GEMIN8, LPGAT1, COMMD2, WHRN, TMED8, BCHE, CIMAP1B, TMEM185B, HGH1, RTN4, KRABD4, ZNF254, NDUFB4, SPMIP1, RUNX2, TMEM200C, RBPJ, CENPN, BLCAP, FREM1, ZNF575, NTPCR, MCF2, GFOD1, UQCC2, GDNF, CAPZA2, CLSTN2, SAMD4A, SPATA7, SPOCK2, MFN1, GTF2F2, BCO2, GFRA1, FOXK1, SGSH, NRIP3, GPSM2, FMNL2, SAMD8, EDIL3, C1orf21, SLC23A2, LAMB1, DEGS2, CFAP263, GNB5, OPCML, NDFIP2, PUS7L, STUM, NXPH3, FAM117B, SHISA9, CTDSPL, LAMC2, C1QTNF2, SLC9A2, SNN, TCEANC2, FZR1, MRO, IBA57, TNS3, FOXJ2, INSYN2B, SPRY4, SLC66A1, ASIC2, ADCYAP1, YIPF6, PTAR1, SBK1, ABI2, SAMD12, FBXL20, ZNF875, CALCRL, TYRO3, PANX1, CDV3, SIKE1, SHISA6, IFT27, MFSD2B, ATP2A1, DDX11, ELOF1, FHL2, PRCD, NEURL1B, OTX2, CDK18, XKR4, CCNQ, TTC9C, MYO7A, NPL, TMEM63A, TSNARE1, GABRB2, SFRP1, SLCO2B1, RNF150, DAPK2, YBX3, NTNG1, AIRIM, PBX1, DYM, IRAK1BP1, NUP210L, MKRN2OS, PPIF, CSRNP3, KCNK3, DUSP19, C1GALT1, S100A6, NEMP2, LPL, C17orf113, PSMG4, DGKH, AASS, PRLR, RND2, IZUMO1, GPD1L, SEMA3E, RNF115, NES, DYNC1LI2, ADAM11, ZNF124, KCNJ9, SUOX, SGPP2, GPR85, TMEM120B, NAALADL2, NRSN2, PDXK, CYP39A1, MEIS3, ITGA8, PAPOLG, EBF3, TMEM123, RASGEF1B, RASSF2, LDB3, ARHGEF7, CCM2L, DCUN1D4, PAFAH1B1, FAM174B, ZNRF1, RHOJ, ATP4A, GJC1, MSANTD1, S1PR3, DCLK1

Column: media-5.xlsx-Flocculus-HomininivRhe_RheUP
Genes (48): IHO1, MTCP1, RDH5, BRD2, PSTPIP1, SCARF2, PIGO, XRCC1, APLF, SDHAF2, RNASEH2A, ODAD3, DENND10, MTMR10, GPATCH1, ALG11, PLEKHG4B, CEP20, HAVCR2, ALPK3, RAPH1, MST1R, RANGRF, GGACT, FAM186B, TICRR, PLCD4, APOBR, KIF7, BBS4, ZDHHC23, WDR83, KLB, PPP1R11, HDAC10, KIF26B, CEP295, SHANK3, VXN, HMCN2, SORCS1, WEE1, HAS3, FANCM, NCAPG, NUDT1, TUBGCP4, RADX

Column: media-5.xlsx-Flocculus-HomininivMarm_HomininiUP
Genes (377): SLC66A1, PRLR, DYM, MCUR1, PRDM1, SLC6A11, RAB40B, BCHE, STK17B, ATXN7L3B, PPP1R12B, PRKAR2B, PPIF, RAB3B, TMEM200C, ABI2, GDF11, ZNF124, CDK18, SHISA9, FOXK1, CX3CR1, SH3YL1, PDE7B, CA5B, TMEM123, ABAT, PLPP4, RHOT2, CHRD, SNCG, FAM107A, KRABD4, GPC5, TMEM161B, TREH, AVEN, RFX2, ADCYAP1, SLCO2B1, MFSD2B, FAM117B, FHL2, TNFRSF10B, SYNJ2, DAPK2, NRSN2, GNB5, CENPT, DNPH1, EPHA3, ACVRL1, DNAH7, VAV3, PDGFB, TAGAP, EYA2, ITGA8, OTOF, RNF150, CSF1, PLEKHJ1, SLC23A2, C8orf34, CCM2L, SAYSD1, CFAP263, TFAP2E, TNFRSF11A, TP73, DGKH, ALPL, TNFAIP2, SLC45A4, TSNARE1, HSPA12A, IPMK, MX2, IZUMO1, CAMKV, KCNAB2, TAL1, C21orf91, NIPAL4, APOD, TNFRSF1B, LACTB2, ACYP2, LMCD1, GEN1, MMP17, IGFBP6, PHB2, TCEANC2, SH3BP2, RNF130, KCNA6, LAMC2, PHF24, CDIN1, GULP1, TRIM17, PKNOX1, MDGA1, HSDL1, TMEM63A, NEMP2, BSG, PLIN3, RIN1, STAG3, GDF10, GAREM1, IGFBP7, SEMA3A, TOX, XAF1, MAGOHB, SUOX, GLDN, SERINC5, FAM216A, RASSF4, WTIP, MACROH2A2, RAB37, ADAMTSL5, RASSF2, DNASE1, FAHD1, NRIP3, KCNK3, TMEM163, GSG1L, C1GALT1, WFIKKN2, MAFG, TLE2, VAPA, CGNL1, PBX1, PUS7L, NTN1, RMP64, USP22, RUNX2, RAB3C, SPP1, NCAM2, RNASEL, SBK1, MKRN2OS, LRATD2, NDUFAF8, MEIS3, RND2, GPD1L, FMNL2, KCTD2, LDB2, BST2, REPS2, KIAA0930, IRAG1, MCF2, SPON2, GPR153, DDX11, SLA, SNTB1, GFOD1, GFRA2, DUSP5, STUM, SLC35E3, MAN2A1, SPATC1, RAB22A, ARHGAP22, SGSH, FZD10, PCSK1, CNIH3, THRB, DZIP1, ETNK2, LAMP5, POLB, CAV2, PTER, ELOF1, WSCD2, NR4A2, PXDC1, CCNQ, ATP10B, ISOC2, PDIA5, LSM11, EIF2AK2, RPS5, ETFBKMT, ESYT3, ADA2, PAFAH1B1, ARHGEF7, EPS8L2, EFNB3, BMP7, RASGEF1B, GABRB2, DHDDS, PANX1, NCAN, KIRREL3, MAOA, CCDC110, ZWINT, PAG1, ZFHX3, CACNG8, TMED8, EPHA2, LGALSL, NDRG1, COL28A1, PTS, SLC6A20, LAMA4, YBX3, ZNF875, LDB3, OPCML, PRCD, BTD, MYO5B, SYT13, C17orf113, ARHGAP29, MMP15, C1QL1, GFRA1, IGF2BP2, TNS3, ILDR2, NAALADL2, NUP210L, SYDE2, CEBPZOS, BCL2, PIK3R1, KCNC2, PTPRT, ZNRF1, GTF2F2, ADAMTS7, GEMIN8, TRIOBP, HS6ST3, GJC1, CSRNP3, SHISA6, NES, BRICD5, ZNF254, DCUN1D4, COPG2, NPL, LPL, C1orf216, LPGAT1, SFRP1, S1PR3, NDUFAF5, ADAT1, CDV3, ZCCHC12, AASS, DPF1, SPATA7, PLAT, SULT1C4, KCP, S100A6, SULF1, PTPN5, SLC26A2, TAF13, MESP1, CAPG, SAMD4A, CEP68, KHDRBS2, STEAP3, WIPI1, CTSZ, NUTM1, LRFN2, DDX60L, OTX2, DRC3, COMMD2, EBF3, KCNJ16, MRO, SLC30A10, KCNJ9, SPRY4, FAM174B, SHE, LEPR, FREM1, CA10, MYO1E, LIMS2, SPMIP1, GARIN5A, HSDL2, NIBAN1, HOPX, CDS2, USP45, FA2H, SEMA3C, SYNPO2, PHOSPHO1, ELOVL7, PTPRO, RBPJ, NDFIP2, DUSP1, NEURL1B, RNF115, NELL1, SLIT2, TYRO3, SPOCK2, RNF125, SORCS2, CTDSPL, INKA1, REEP3, LPXN, VWC2, FBLN2, EPHA7, NRK, AJAP1, PTAR1, RHOJ, TFAM, CAPZA2, MCM5, RTN4, CIMAP1B, SUSD1, RBMS3, NPNT, LZIC, PARP3, INSYN2B, MN1, RARRES1, XKR4, DUSP19, ATP6V1C2, KANK4, BCO2, LAMB1, FBXO32, ANXA11, BCAS4, TTLL9, IRAK1BP1, SLC25A48, COBL, KIF1A

Column: media-5.xlsx-Flocculus-HomininivMarm_MarmUP
Genes (86): MOB3C, HDAC10, ZNF433, RDH5, BANK1, CEP20, VIL1, STS, SMG7, ZFP69B, IDUA, SERPINE3, BRD2, PRDX6, THEM5, HSPBAP1, RNASEH2A, PPP1R11, ZNF573, TUBGCP4, NAPSA, DENND10, HAS3, MTHFSD, TUBB1, MPP4, DRC11, PRG4, E2F6, ZMYM5, ADAMTSL4, SLC26A3, TLR7, MTMR10, PLBD1, ZGRF1, SIPA1L2, GASK1A, MYBPC3, KIF26B, PRX, SLC22A13, TP53I3, APOBEC2, CCT6B, ULK4, SLC9B1, NUDT1, LRRC39, PAPSS2, SHANK3, KIF20A, GGACT, FYB2, PAQR3, ACADS, STIL, KIF7, JAKMIP1, TMEM45B, APLF, PPL, FAR2, SNAI2, NEXN, XRCC1, ALOXE3, ADGRV1, SLC26A5, PIANP, GCK, VXN, FOLH1, ELAC1, MST1R, MCFD2, NKPD1, REC114, NCAPG, POLQ, IHO1, SLFN5, PIGO, GLB1L, BNIPL, DSN1

Column: media-5.xlsx-Flocculus-ApesvAll_ApesUp
Genes (345): IRAK1BP1, NKAIN1, AK9, C1S, CIMAP1B, BTBD3, ADAMTSL1, BANK1, MDGA1, PCDH12, MRO, CDCA7L, MXD4, CADM1, DZIP1L, MASTL, ZNF254, POLE, SMPD3, C3orf49, CCNP, OTULINL, IGF2BP2, CNTLN, GPLD1, TMEM182, ZNF566, GTF2A1, SEMA3G, PLEKHG4B, MXD3, SDC1, KRAS, CYREN, EPS8L2, IMPG2, N4BP3, DNAH1, PCSK9, OPCML, SH3YL1, STAG3, ZNF154, MCM5, KRR1, SPAG16, KCNIP3, PALS1, RCOR1, PPP6C, CATSPERT, PHF24, GEMIN6, RIN1, SMTN, SPIDR, SOX15, CCDC175, C1orf56, AJAP1, RET, NRSN2, PXDN, MGAT4C, OST4, PPP1R16B, XAF1, SDCBP2, GRAMD1C, PKD1L3, ATP8B4, LEPR, GEMIN8, DNPH1, RABIF, LURAP1L, GDF11, SLC35E3, CA5B, SLC25A34, SERINC5, FBLN2, ZNF397, EYA1, NES, HMBOX1, NRIP3, GPRIN2, SLC6A20, ERAP2, MELTF, RASGRP1, C20orf204, NTN4, SCRT2, ZNF875, COL8A2, IKBKE, IRAG1, PDZD7, FHIP1A, SNTG1, SLC44A3, NAA40, MMS22L, ZGRF1, BCO2, ZNF326, CASP8, MVB12B, CHRNA2, CNIH2, FEN1, VSIG10L2, RAB3B, TSC1, FLACC1, LGALSL, TTC7A, ECT2L, TSPAN18, ADAMTS18, SLC5A5, CPNE8, ARMC7, MID1, SLC26A2, RBPMS, RBM8A, CHCHD7, RHBDL3, SEMA3A, COLGALT2, SCN3B, DNHD1, GLDN, CCDC152, CCDC148, SENP1, C8orf34, ICA1L, SECISBP2, FBXO45, MYO15A, SLITRK5, LRRC46, MRPL54, OPRK1, SEMA3C, ZDHHC21, CAPS2, IGFBPL1, DNAJC5, SORT1, CD160, SNRPC, EFNA5, SBSPON, ANKMY1, DUSP22, POMC, ADAMTSL2, USP45, FXYD6, COL19A1, SLCO1C1, CCDC187, EEPD1, STAC, CMSS1, GCA, TRPV1, IMMP2L, TFAP2E, INCENP, USH2A, WDR83, DEK, LDAF1, SAYSD1, ADGRV1, NEMP2, MKRN2OS, ROBO1, EPB41L5, UBE2Q2, STK32A, PALLD, GLS, ATF3, ZC3H8, DGKA, ATF7IP2, ZDHHC2, GAS2, SLC24A1, S100A6, ZFP92, ADA2, BEAN1, ESYT3, TGM2, GDPD3, QRICH2, CXCL12, ATP5MC3, PRCD, OLFML2A, CARF, DNASE1, EFCAB6, SFRP1, XRRA1, GLIPR2, FAM168A, ATCAY, ITGA8, MOB3C, RPAIN, ZNF571, ANXA11, KCTD2, CRTAM, PRPS2, SYTL2, CERK, RRAGD, ZNF541, SFMBT2, DENND2C, IFFO2, ZNRF2, LONRF2, IFNLR1, TGFA, DNAH6, DCUN1D4, PPIF, CCDC110, KATNAL2, C16orf95, NAALADL1, SLC49A3, DPF3, BMF, S100PBP, PRDM1, GASK1B, DNAH10, MTA3, EPHA6, IDI1, SIM2, SPON2, SCUBE2, PRR35, LMBR1, LOX, C16orf86, PLEKHB2, ARHGAP9, DUSP19, RORC, EAF2, BRICD5, RAB36, KLHL3, MYL9, PTER, SH3PXD2B, MEX3A, NINL, RAB35, DPYSL3, ANKEF1, PUS7L, PARP11, TRAF1, HNMT, MNMIP1, FLNC, ITGA9, CYTH1, DTWD1, TP73, CLHC1, GPR68, MYO5C, HIPK4, SLC16A14, SH3BP2, CCDC28B, CDKL1, SHOC1, TMEM220, DPY19L3, ZIC3, KCP, EXOSC3, IRF6, HSBP1L1, ZNF708, MAP1LC3A, DHDDS, SPATA6L, PDGFB, SLX4IP, GAREM1, GPAT3, FUT9, STS, SORBS3, LAMB1, THAP2, RRAD, DDR2, STUM, UBE2E1, SLC26A8, ANTXR1, MORN1, EVPL, HAVCR2, ZNF470, CCDC171, CTDSPL, KLHL35, TUBE1, REPS2, CYP2R1, POLB, AGBL3, MYEF2, COL6A6, TXNDC12, PROCR, LRRC23, BMAL2, PSMA6, TRMT11, CCNJL, STK38, COL13A1, CENPO, ME1

Column: media-5.xlsx-Flocculus-ApesvAll_AllUp
Genes (187): C11orf87, DCHS1, PZP, VMO1, MTIF3, ARID5A, NQO1, RB1, NCOA5, GJA1, TCIRG1, BDH2, KLF13, ANGPTL6, BECN1, IGFLR1, NHLRC1, IRX3, SSBP3, EYA2, LRRC66, HSPA12B, PLAAT1, BACE2, SLC39A3, HERC5, FGF22, MYBPH, CA2, RNF26, SHANK3, EFEMP2, CD22, HINT2, SORCS1, PLIN3, ANXA1, DISP1, FGD3, ATP2A1, LOXL3, DYNLRB2, HAUS7, SIRT4, DYNC2I2, LAMC3, P4HA3, SLC7A9, DQX1, FOLH1, CENPM, HDAC10, PODN, ACAD10, SLC11A1, PLA2G6, MLC1, FOXP3, EFHD1, GPX3, SYNPO, RBM24, PPP1R11, PTPN6, ANKRD24, FRZB, FAM162A, NAA60, PENK, SEMA3F, HAS3, KCNT2, PLEK, PGM2, ADRA2C, BLM, PLA2G7, CYP2J2, SLC46A1, TBC1D13, SMOC2, TNFAIP3, CHST15, CACNA1F, IRAK2, DTNBP1, JAM3, VANGL1, ASCL1, TINAGL1, TAPBPL, JAKMIP1, HAPLN3, STAR, APOBR, SCARF2, CYP39A1, LURAP1, KCNQ5, PRSS36, RUNX1, PRDM8, C2orf76, CDC25A, SLC45A3, MED8, PEX11G, EMID1, PLEKHG3, GSTA4, RNASEH2A, SEPTIN10, ERICH2, ADPRM, C11orf71, FGFR4, LINGO1, CFAP68, CYBA, MAN2B1, SLX9, DPH2, NPPC, MRGBP, TGFB1, SLC24A5, EME1, SNX32, MED27, TRIL, SLC6A5, SLC43A1, SERTAD2, ACE, BRD2, CDH8, MYBPC3, DACT3, LHX1, ATP4A, PHOSPHO2, PCP2, NDST4, PJVK, CERS6, IGFBP6, TLL2, HMCN1, FBXO4, MINDY4, REEP6, LSM10, GMPR, PPP6R1, ABHD3, BCL11A, SHC3, DRC1, NIM1K, KCNS3, ACOT6, TMEM131L, PTCHD4, YEATS2, WNT7A, TFPI, SSTR3, BEX4, THBS2, DSG2, PGBDF, PACSIN3, SH3RF3, ZNF16, VWDE, THTPA, SOWAHC, DRC5, FAM53A, KCNJ10, RSPH9, ADA, TLCD1, ZNF689, LRATD1, SEMA3E, PRKCB

Column: media-5.xlsx-Vermis-HvC_ChimpUP
Genes (91): TCEA1, RDH5, SPNS1, GARRE1, ACAD11, KIAA0408, CTNND1, NUP160, KCNJ14, WHRN, SYNC, ARMC10, CXCL17, OGFOD2, DNAAF10, CRELD1, FBXO10, RAB24, FAM167A, CABLES1, ZRANB1, OTUD7A, TMIGD3, LRP11, PTHLH, PRC1, C7orf25, ZNF165, ZNF337, CTSB, SNX15, SYTL3, BSCL2, B2M, CPT1B, SLC39A1, GEMIN8, ITGA8, KCNQ1, IMPG2, TNRC6A, ZFPL1, OXSM, CCDC110, FADD, C16orf46, FBLN2, MFSD2B, LRIG1, CEP20, NELL1, KHDRBS2, ZNF23, UTP4, ATP1A1, ZWINT, EMC6, NINJ2, TXNDC16, ITGB7, TOP3B, KAT5, EAF2, AZI2, LSM12, SLC43A2, SGSM3, PLK4, DDX47, TXNDC5, FAM3C, SNAI2, LPCAT1, SLC4A5, SHD, SRXN1, TBC1D9B, HDHD2, PPP1R11, CCDC92, APBA2, RAD54B, GPR87, NES, MRPS18A, GLS2, PTP4A1, MTMR10, ABR, ZNF410, HIRA

Column: media-5.xlsx-Vermis-HvC_HumanUP
Genes (251): CTSH, CEP78, GLOD4, FUT9, RIT2, MAP3K2, CADM2, BCAS4, RAB9B, HIF1AN, CHDH, GJC1, PTAR1, METTL8, AAK1, PLPP4, KPNA4, RGS17, SREK1IP1, CYP20A1, TPMT, IL1RAPL1, TMED8, SLC9B2, OPCML, CDYL2, EGFR, FHIP1A, KLF12, VWC2, PDE10A, RND1, KSR2, GPR12, CBX5, COBL, INO80E, SH3PXD2A, DGKI, POU2F2, FOXK1, HMGCLL1, HS6ST3, ST8SIA3, OTUD3, NIT2, NR2C2, MCF2L, WIPF3, RNF24, CLVS2, ACVR2B, ZNF124, CDKL5, DEGS2, SLC7A6OS, DENND10, NTM, ZBTB41, CCDC57, SLC35F5, RORA, CNOT7, OMA1, LPP, ZMAT3, CLYBL, LDLR, CDS2, VWA2, MDM4, SHISA6, SEMA5A, TFCP2L1, PPARA, SPG7, MPLKIP, MBOAT2, THOC1, ELP4, PGGT1B, TUBE1, KCTD10, TCEANC, SYTL1, YIPF4, ME2, ZBTB37, LSAMP, FIG4, GRIA1, MTHFD2L, BEGAIN, PCCB, ZNF382, PSD3, RNF150, GUCY1A2, MINDY2, CLN6, TRNAU1AP, ZC2HC1C, STUM, SIRAL2, PPP2R5C, FUNDC1, CHST11, KCNA2, XKR4, NTRK3, CENPP, ZNF704, TRIM66, ZBTB20, FGGY, ATP11C, DBT, FGF2, SYNPO2, SESTD1, HCN2, LDLRAD4, NHLRC2, GABRA2, GK5, LCOR, IMMP2L, SHISAL1, ZNF483, FAXC, FUBP3, ACER3, NEBL, ANO7, SGCE, PTPN4, BLOC1S6, HEMK2, MRTFB, RRP15, TMEM120B, GLRX, RAB3C, RTN3, USP8, SHOC1, PRKCA, CENPT, ABLIM1, KRABD2, ACAP3, PGPEP1, RBM38, MSI2, R3HDM4, HEMK1, KREMEN1, NFIA, CREB5, PPM1H, AGO2, PELI2, COX11, SMG1, CHRM5, MAP2K6, ACOT11, NEURL1, ARL3, SLC35G1, EFEMP1, PRLR, FJX1, ARL15, MGAT4A, FSD1L, CASC3, MACROD2, PCSK7, SCAI, CAMK1D, PTPN14, POU2F1, DUS1L, RAB11FIP4, KCNG1, BCL2, PDK3, FRA10AC1, NSL1, MAPK8, PAG1, KCP, ILDR2, CACNG8, RNF115, NDUFA10, SRRM4, CDK14, PDE1C, GLI1, CYB5R2, LSM11, TMEM163, SLC9A7, KCNH7, EFHC1, BTD, NUDT16, CBARP, FOXP2, NME9, IL17RD, CAMK4, ZNF385D, IGFBP4, COLEC12, ZBTB34, SLC2A13, TENT5A, ACADM, HS3ST4, ST8SIA1, JAKMIP3, TTPAL, PPM1L, RFX3, RAB30, DCUN1D5, CHPT1, FBXL13, PCDH9, THSD4, KCNA1, GPC6, GRAMD1B, CSRNP3, ZDHHC21, PPM1A, SLC35B4, PITPNA, SNRPD1, SLC30A4, COL8A1, MTX3, NFIB, NOXA1, UVSSA, GPRIN3, ZNF793, ZNF664

Column: media-5.xlsx-Vermis-HvS_SiamangUP
Genes (83): OGFOD2, LRRK1, CPT1B, SLC17A6, ZNF410, RDH5, EYA1, B2M, SNAI2, ADAMTS10, SNX15, GPR87, RAB24, IGF2, TNRC6A, FLACC1, GAPDHS, FBXO10, PRC1, MAD1L1, SVEP1, LSM12, SPNS1, CYB5D1, CTSB, ZNF23, COX18, HSD3B7, OTUD7A, SGSM3, RAD54B, RASSF7, CHD1L, BSCL2, ZFPL1, LOXHD1, ADORA2B, FAM167A, MTMR3, DDO, CCDC92, TAX1BP3, CD68, TXNDC5, MRPL38, THTPA, SLC43A2, B3GAT2, TOP3B, EYS, ACAD11, ABR, CTDP1, ARMC10, LRP11, BCAR1, CDH4, HIRA, ITGB7, SLC24A5, ELL3, TCF20, APBA2, CHKB, DDX47, SLC4A5, NUP160, C16orf46, PLK4, UTP4, CTNND1, FKBP2, NHS, IMPA2, KCNQ1, TTC4, NEK10, SOCS7, GLS2, KIAA0408, C7orf25, EMC6, ZDHHC1

Column: media-5.xlsx-Vermis-HvS_HumanUP
Genes (314): SEMA5B, RNF115, RNF130, HIC1, TRIM67, CD276, NOVA2, ARHGAP22, HEMK2, FOXK1, PAG1, TOR1AIP2, COMT, METTL8, KLHL26, IMMP2L, RBMS3, EMC1, GJC1, RIT2, MAP3K2, NFIB, NALF1, ACOT11, AGO3, OAZ3, PSD3, GPATCH4, INO80E, ARHGEF3, CARMIL1, SREK1IP1, SLC18B1, DGKI, F11R, TMEM163, ELP4, XPO1, FRRS1L, CNIH3, ABLIM1, VWC2, MFN1, XKR4, FOXP2, LUC7L, RAB9B, TSR3, ZBTB37, ARMC8, CDS2, POU2F1, MRRF, ETFBKMT, SLC30A10, CACNB4, STXBP4, SLC35F5, CACNG8, CNOT7, RAB3IP, DNAAF1, CYP20A1, YBX3, LSM11, ACYP2, CLK4, RPAP2, KANSL1L, DCAF10, SNX27, TM4SF18, ST14, SRRM4, FUT9, BTD, ZNF704, PATZ1, PPME1, GABRA2, RNF150, TRABD, CDCA4, LDLRAD4, VAV3, NSL1, ZYG11B, SLC30A4, PLPP4, KLF4, OPCML, USP45, DCUN1D5, KLF12, ABCA5, ZNF483, RTL5, PPM1L, TOMM40, ERCC8, MOK, THSD4, MBOAT2, SCFD1, ZNF124, LNPK, RGS17, INTS6, SLC7A11, TMEM120B, SCAI, PDLIM3, GRAMD1B, CDHR2, PPM1A, ZNF385D, NFIA, EEIG1, PTS, SORCS2, DNAJC17, PARVA, CEP57L1, RAB30, BRWD3, TTLL11, C1orf216, LRCH1, COL8A1, BCL2, CSRNP3, PDK3, FASTKD2, FANCB, CXCR4, ARL15, ZNF235, LYRM7, GAS2L1, STEAP3, DNAJC21, PRKCA, CREBRF, FBXO25, DYM, CYB5R4, RPS5, DNAL1, SYAP1, UQCC2, TUBE1, AIG1, NMNAT3, HNRNPM, CES2, ABTB3, AKAP17A, ASCL1, GLRX, PHB2, AGPAT4, NAALADL2, CYP7B1, SHISA6, NT5DC1, NIT2, HEBP2, MRPS27, OTULIN, GUCY1A2, ARID1B, ARHGAP26, WDR62, KCNG1, SLC35F4, KCNN3, SNCA, CEP78, SLC1A2, CADM2, TCEANC, NIBAN2, CLYBL, ASPSCR1, COLEC12, CELF4, PDE10A, DUSP1, QKI, RMP64, MTMR12, TM2D3, SGCE, EPHA4, RSPO3, PRDX4, MGAT4A, VPS37B, STAT5A, GGH, COBL, ACVR2B, KCNA1, MACROH2A2, CCDC127, NHLRC2, NR2C2, CREB5, CCDC93, WIPF3, RPRD2, FIG4, SGCD, SLC35B4, ZBTB41, GNPDA2, AGO2, MDH1B, ST8SIA3, RORA, HS6ST3, PDE1C, PRLR, MAP2K6, NABP2, NFATC2IP, PRXL2A, SPATA7, SLC2A5, NME9, ORC1, ZNF146, TEKT2, PGPEP1, YTHDF1, RNF217, MAMSTR, STARD4, MAOB, PCDHB5, FRA10AC1, GLIS3, ANKRD13C, PTAR1, SUCLG1, GPR12, ANKRD34C, SAMHD1, COX11, CIROZ, DRC3, ILDR2, ANKH, CMKLR1, KREMEN1, SP1, PCSK7, NPAS3, SLC22A31, PUS7L, CMSS1, TMED8, RAB11FIP4, SYNPO2, PELI2, ITIH4, MAGI2, PSMA4, YIPF4, SLIRP, CAMK1D, AURKAIP1, ZDHHC21, SLC35G1, MFSD12, DRC9, PPARA, SLC22A3, FAXC, LSAMP, SULF1, PHYKPL, RAB3B, ELMOD3, KIF6, PPP2R5C, VWA2, SLC36A1, MTX3, RAB3C, STUM, IL17RA, CENPT, DDX60, BCAS4, CTSF, MSI2, LPP, NEBL, CAMK4, STX18, CAV2, UBXN7, MACROD2, LDLR, HSDL2, ADAM33, POU2F2, NUDT16, RNF166, HECA, HMGCLL1, RORB, KIAA1671

Column: media-5.xlsx-Vermis-HvR_RhesusUP
Genes (101): SCARF2, PLK4, RANGRF, TNRC6A, OGFOD2, ITGB7, PLCD4, POFUT1, FKBP2, ACOT6, CFAP119, MTCP1, HSPA14, ARMC10, LRRC26, TOP3B, OCLN, SLX9, TXNDC5, ARFGAP3, MCTS1, MRPL39, CD68, CPT1B, PLA2G6, LSM12, TMEM143, CTDP1, HINT2, OTUD7A, TNFAIP3, ANP32B, MTMR10, RNF26, ZNF23, SNX15, HIRA, SPNS1, OPRL1, BCAR1, CCHCR1, CD80, P3H2, MTRF1L, CDH4, SLC39A1, SGSM3, DOK5, KCNQ1, ZFPL1, SOCS7, LPCAT1, LRIF1, CTSB, SYNC, PSMB10, SLC4A5, CTNND1, TFPI, CIB1, MAP3K6, FAM167A, FAM162A, ZNF410, DDX47, CYB5D1, SLC24A5, PHYHD1, UTP4, CCNK, PER1, LRP11, ARHGAP6, FBXO10, ABCB6, RWDD3, SNAI2, BSCL2, THTPA, DHDH, GTPBP8, TBC1D9B, EMC6, PTP4A1, KIAA0408, GPR87, LRRK1, CD22, PRC1, HSPA12B, MYG1, B2M, NUP160, RAD54B, LONRF1, RDH5, GAPDHS, RAB24, MAD1L1, C16orf46, MTMR3
